Paper: PMC7933991
Gene lists read by software from the paper's tables and supplementary files (Rummagene). Names were converted to human gene symbols, whatever the organism studied; row order is not kept.

Column: JEM_20200921_TableS5.xls-spearman_sharing_coefficients-Table_S5
Caption: terminal differentiation (HAVCR2, PDCD1, CXCL13, FABP5, and IFNG; Fig. 4, A and B; and **Table S5**)  lists correlation coefficients between genes and expansion score, filtered for −logP ≥ 100, and the same for sharing score  Click here for additional data file
Genes (131): LSP1, HLA-DPA1, FCRL6, PASK, HLA-DRB5, HLA-DPB1, TYROBP, PTGDR, LEF1, HLA-DRA, TXNIP, CX3CR1, SPON2, RPL21, KLRD1, ITM2A, SH3BGRL3, CES1, TOX, KIR2DL4, AFAP1L2, CD27, CTSW, PRSS23, DNAJB1, CTLA4, CXCL13, RPL13A, ADRB2, HCST, S1PR1, MAL, JUN, FGFBP2, MATK, CYBA, FCGR3A, LAG3, KLRF1, S100A11, GZMH, GNLY, CALM1, PHLDA1, C12orf75, PRF1, PFN1, CFL1, RPS8, GZMM, CCL3, RPL13, MYL6, GZMB, SIRPG, RPL12, RPLP2, CD99, DUSP1, LGALS1, ZFP36L2, RPL3, JUNB, GOLIM4, PTMS, GZMA, SARAF, AHNAK, KLF2, FGR, RPS12, APOBEC3G, CCL5, MYBL1, ACTB, KLRG1, TIGIT, HLA-DQA1, GAPDH, GPR183, S100A4, PABPC1, HOPX, FASLG, BTG1, TOX2, HLA-DRB1, PDCD1, IL7R, LTB, EMP3, GSTP1, FOS, RPS2, SPINT2, RPS20, ANXA1, S1PR5, GLUL, RPL9, CD63, ZFP36L1, IFNG, CST7, PLEK, EEF1A1, CLIC1, ALOX5AP, SAMD3, TGFBR3, CD74, AOAH, C1orf21, TCF7, FABP5, HSPA1B, ITGAE, CXCR6, PIK3R1, PCBP1, CCL4, HAVCR2, NKG7, CD300A, LYAR, BHLHE40, CCR7, S100A10, CCL4L2, MBP, SELL

Column: JEM_20200921_TableS4.xls-TIL_specific_gene_sets-Table_S4_Expanded_TIL_gene_sets_and_tumor-specific_gene_sets_for_each_patient
Caption: compared differential expression between tumor-resident expanded TILs, circulating TILs, and other circulating T cells (**Table S4**)  shows the expanded TIL gene sets and tumor-specific gene sets for each patient  Click here for additional data file
Genes (849): SNX18, CD38, CENPK, SH2D1A, SLC25A3, CEP57, PSTPIP1, HMGB1, ACTB, PPP4C, TK1, LYST, CENPX, PNKD, USP11, PECAM1, MPST, CHST12, HLA-A, SERF2, CORO1A, TSC22D4, SF3A2, VDAC2, BRK1, MAD2L2, S100A10, YARS1, CCAR1, GOLGA7, PSMB8, EVL, HLA-DMA, CYC1, SEM1, SSR1, TIPRL, PPIB, GFUS, ATP5F1C, CD2BP2, SRP14, MPC2, SHMT2, RSF1, ACP5, GZMM, XBP1, HLA-DPA1, YWHAQ, GPI, FRG1, CTSW, SMARCA5, EIF3H, PSMA7, GIMAP7, MRPL51, GET3, PA2G4, SPAG9, ATP5F1E, PTBP1, PTPRC, PSMA5, FBXO7, LSM2, DUT, PRKAR1B, NDUFB3, RNF187, KLRG1, SLTM, DEK, PPIG, C1D, GSTO1, SNRPB2, HDAC2, ACTR2, PSMB10, SLA, GOLIM4, TSEN15, TOX2, ARLN, SRRM1, CARHSP1, GMDS, BTF3, ANXA6, LAG3, CIAO1, SF3B4, SRSF2, PSMD14, CDC123, HSP90B1, ANKRD10, PSIP1, TALDO1, BUB3, RBM8A, ARID4A, TCERG1, HINT2, ZNF428, PMAIP1, LYAR, RPL24, HNRNPA3, PTPN7, CHCHD2, ENTPD1, ATP5F1B, HLA-C, HP1BP3, MRPS34, MEA1, IAH1, GEM, CCT8, IFI6, DNMT1, PRDX5, GLUL, TMEM106C, TMEM14C, ENSA, PPP4R2, UBA2, RAD21, CKS2, NUDT5, AIP, CCT5, SRSF9, SRGN, DBF4, MKI67, MIF, GZMA, SSNA1, ATP5MC2, KRR1, MTDH, SRP9, ARPC3, PTMA, IFI27L2, LMNB1, CKAP2, ATP5MC3, SNRPD2, PYCARD, SNW1, ITGAE, RNASET2, TYMS, WDR83OS, PCED1B, LGALS3, CCL3, DDX46, RBCK1, FIP1L1, ANP32B, HLA-DQA1, TAF15, HCST, SRP68, CD164, COPE, SNRPB, FUS, TPX2, FABP5, DUSP4, PPM1G, PRPF38B, TOX, GGCT, ARGLU1, MTHFD2, PPDPF, STAT1, KDELR1, UQCRC2, SNRPA, IVNS1ABP, TPR, SRSF5, TAX1BP1, HMGN1, PRDX6, SELENOH, OST4, PAG1, H2AX, SNRPA1, SRSF7, TERF2IP, ATRX, MAF1, EIF4A1, ITGB2, RASAL3, OCIAD1, ATP5MG, ANP32A, GSTK1, PSMD4, ATP6V0E2, NDUFS7, RAB7A, TPI1, RPL31, CNPY3, NUDT1, IDH2, PIGT, BTG1, PRPF40A, TUBB4B, POLR2A, ZFP36L1, CAP1, GNAI3, SLFN12L, SLF1, SH3BGRL3, GPR137B, UBE2D3, TAP1, PNISR, AAMP, LUC7L2, PSMG2, SET, FDX1, ARF5, CD3D, PRDM1, ILKAP, ATP5IF1, PDE4D, ST13, SUMO2, PHLDA1, TMX1, KRAS, PTTG1, CXCR3, RAD23B, ETFA, PSME1, UQCRH, CST7, YWHAH, LDHA, DDX39A, ILF3, FKBP1A, PAM, VDAC1, SOD1, SF3B2, SRP72, SH2D2A, HNRNPF, EMC7, AP2S1, HOPX, NAP1L1, GNB2, HNRNPAB, FDFT1, EIF4H, PDCD1, RPS15, NDUFA6, PTPN22, MT-ND3, GZMK, NDUFV1, SRRT, SMC2, RHOA, RAC1, TIGIT, IL32, GSTP1, TCIRG1, IFITM2, MT2A, BCAS4, MT-CO1, HNRNPDL, RBPJ, EIF1B, HNRNPM, SNAP47, WHRN, PCNA, GALNT2, UBE2A, FASLG, NDUFB10, COX6C, HLA-DRA, STX10, VCAM1, SP110, SNRPF, M6PR, PPP5C, PPP1R18, AHI1, CLIC1, VAMP5, RAB1B, U2AF2, BCLAF1, NHP2, GALM, GYG1, SAMSN1, UBC, UBL7, FAM3C, SSRP1, MBP, ATF6B, NDUFA12, PEBP1, HNRNPK, RAB11A, KIF22, VPS37B, GGA2, PSMB3, ATXN1, TESPA1, ACAP1, RTRAF, PUF60, GLIPR2, LDHB, TPM3, NFKBIA, H4C3, COTL1, PRKAR1A, CD63, PSMB2, TNFRSF9, GNL1, BAG6, MCL1, CMTM6, NAMPT, NONO, TMEM109, UBE2F, PFDN2, RRM1, NUCLEOLIN, DCXR, HMGN2, IFRD1, WAS, PRR13, ILF2, NELFCD, NDUFAB1, CALM2, PPP1CA, RALY, ANAPC11, CYBA, SERTAD1, ATP1B3, NAP1L4, ACTR3, STK17B, CD6, PKM, PAFAH1B1, CTLA4, FTL, SLC3A2, SH3BP1, TUBA4A, PLPP1, CLEC2D, KIR2DL4, HLA-DPB1, NUDT21, EWSR1, NASP, PSMC3, CCT6A, DCPS, VOPP1, SCAND1, NFATC3, MAGOH, DNAJC9, ACIN1, MOB1A, RPS26, PGK1, PARK7, PGAM1, C12orf57, PSMD2, PTPN6, OASL, SLC25A11, ID2, ATG3, PARVG, GDI2, ARPC2, SLA2, RAB14, SPTAN1, SAE1, CCDC85B, RAD23A, INPP4B, PIK3AP1, CNOT2, BLOC1S1, OTUB1, AK2, RIN3, TUBA1B, HMGN3, AATF, HAVCR2, COX6B1, BPTF, UBXN4, TNIP3, IFNG, DYNLL1, SRI, TMEM160, RNPS1, ARHGAP9, SMNDC1, SSR4, TMED9, RMP64, PTP4A2, ZCRB1, RPA3, CFL1, SCAMP2, RNF115, SMARCE1, MAP4K1, PCMT1, RBM17, RPLP1, MDH1, AKAP5, KGD4, CAPZB, HLA-DRB1, TMEM14B, CDK4, TXN, SH3KBP1, GBP2, ID3, RANBP1, EIF6, NDUFB6, ATAD2, MTHFD1, NPM1, ATP5MC1, ALOX5AP, ATP5F1A, MYL6, SYTL3, H3-3B, DNAJC8, NT5C, CCT3, RNASEH2B, YWHAE, LCP1, SYNCRIP, ANXA2, HMOX1, LSP1, LASP1, DNAJA1, TSPAN17, COMMD8, NUSAP1, MEAF6, RNF167, SMG1, BTG3, XRCC5, MAP4, LSM8, TWF2, ARPC5, FAM174C, SMC1A, MCM6, PSMB6, RPL15, PTGES3, RAN, SRSF10, MRPL52, TXNL1, AKR1B1, PPP2R1A, ANXA11, PSMD13, ITM2A, UQCRC1, GID8, PSMD1, LIMS1, ERH, ATP5MF, RBM39, LYPLA1, PTPN11, AK3, ANP32E, RGS10, ZYX, HSD17B10, HLA-DRB5, KPNA2, ASXL2, RAB11B, WIPF1, XPO1, HACD4, CD8B, MCM3, STMN1, CELF2, SEC61G, IGFLR1, ARF1, SON, CD84, PDIA6, CENPM, HSPA8, SLC7A5, PSMB7, MCM7, FIBP, HLA-B, DGUOK, ARPP19, HSBP1, MAD2L1, PHB1, SIT1, CAPZA2, RHOB, CD7, SF3B6, RBBP4, TMPO, SNRNP70, RABAC1, FUBP1, DCP2, H1-4, SMC4, RGS2, FDPS, RSRC2, B2M, DNAJC15, LPIN1, CMC1, PSME2, XRCC6, SPCS3, CDCA7, LCP2, RGS1, IRF2, CD99, RPN1, CD74, UBE2L3, TESC, DYNLRB1, GBP1, SF3B1, AFAP1L2, NUTF2, GNG5, MIS18BP1, SKA2, CCT2, SCCPDH, HMGB2, MAZ, PDIA3, HSPB1, DRAP1, DCTN2, BATF, PPP1CC, IRAG2, STARD3NL, ANAPC16, SNRNP40, CLTA, ETNK1, FYB1, MIF4GD, MT-ND1, SHKBP1, TRAT1, CD27, GNAS, PLAAT4, CD96, HNRNPA1, CCNI, CYBC1, GPSM3, UBE2I, APOBEC3C, ITM2C, ITK, ELOB, TMSB4X, HPRT1, MACROH2A1, IKZF3, PAPOLA, LCK, UBE2D2, HNRNPR, HNRNPA2B1, PFN1, SLC25A5, BBX, LY6E, WNK1, DECR1, RNF19A, NKG7, TOMM5, SPCS2, ANXA1, PHIP, KIF5B, SIRPG, MYL12B, CALM3, WDR1, TERF1, S100A6, SP140, BUD31, SMC3, NUCKS1, SRSF3, HSP90AA1, PDAP1, TMEM230, SERPINB1, ATP6V0D1, MAPRE2, BANF1, CPNE1, PRDX3, BAX, CSRP1, RTF1, IFI16, EXOSC9, SUMO1, SPAG7, COX8A, CARD16, GABARAPL2, RAB5IF, LAYN, CCND3, TMUB1, CBLB, SNRPD1, CRTAM, H3-3A, PNN, PRKCH, BNIP3L, UBE2L6, DDIT4, TUBB, PSMF1, JAKMIP1, CMC2, RAB27A, PPP1R12A, PRKCA, APOBEC3G, FAM111A, CAPG, RBX1, YBX1, ELOC, DBI, TGFBR2, PDCD6, PRKDC, STAG2, YTHDC1, H1-10, THRAP3, TXN2, FUT8, ATP6V0C, SAP18, H2AZ1, COPS3, SEC11A, RPS29, ITGB7, MCM5, NUDC, KHDRBS1, LBR, CCT4, SNRPC, HNRNPD, COX5A, HLA-DQB1, CD2, EIF4E, IL7R, IFT25, NDUFS6, TRAF5, DENND2D, HELLS, BAZ1B, PTMS, LAP3, LSM3, PIN1, HNRNPC, CHMP2A, PDCD4, APMAP, ARHGDIA, ATP5PF, PPP1R2, SFPQ, RAB8A, CBX3, METTL26, PHF5A, WAPL, FYN, SNRPE, YWHAB, HMOX2, LSM7, PSMA4, UFD1, RNASEH2C, LIME1, CD8A, SUPT16H, DOCK8, THEMIS, CDK2AP2, NAA50, RANGRF, CSK, RBBP7, NDUFB11, TMX4, SHISA5, PSMC1, S100A4, LGALS1, HNRNPL, PSMD8, STX11, USP1, NAB1, DCTN3, PTPRA, LY9, CAPZA1, UQCRB, BRD2, GMPS, PBDC1, RPL12, NUCB2, KDM5A, NDUFS8, SNRPD3, REEP5, KIF20B, ROCK1, UBALD2, SRSF4, SUB1, GUK1, ROMO1, NRBP1, ANXA5, RECQL, ARL6IP6, POLR2G, STAT3, CCL4L2, COPZ1, ZNF683, NAA38, CIAO2A, PSMB9, HDAC1, AP2M1, POMP, ACP1, ACTG1, CXCR6, CXCL13, OAZ1, DDT, EID1, MYL12A, GAPDH

Column: JEM_20200921_TableS2.xls-Table_S1_cluster_markers-Table_S2_Top_10_marker_genes_for_each_cluster
Caption: tumor (Fig. 2 B). We further annotated each cluster by identifying cluster-specific gene markers (**Table S2**)  lists the top 10 marker genes for each cluster, with percentage of positive cells in the cluster of interest, delta percentage of positive cells between that cluster and the rest of the dataset, and adjusted P value  Click here for additional data file
Genes (118): LDLRAP1, LTB, RORA, PATL2, HSPA6, GLUL, CTSC, GNLY, CD27, CCR7, ITM2C, SATB1, GZMA, PTGDR, CEP78, SELL, LGALS1, ITGAD, SAMD9L, LEF1, TYMS, TYROBP, CD248, PKMYT1, CAPG, CX3CR1, GYG1, ANXA2, RGS2, KLRD1, SLFN5, MKI67, PECAM1, EGR1, KLRC1, GPR65, HLA-DPA1, CXCR6, KIR2DL4, CDT1, CXCL13, LYST, PHLDA1, H1-10, PASK, BACH2, CD55, SMC2, CCL3, TIGIT, TCF7, YPEL3, TMIGD2, MCM5, GZMH, GLIPR2, TGFB1, SCML1, CISH, IL7R, PLAC8, TSPAN2, LYPD3, AOAH, GZMK, JUND, FCGR3A, LAG3, TXNIP, AHNAK, C1orf162, HOPX, BTG2, GBP4, TNFRSF18, SORL1, CLSPN, KLRG1, C12orf75, SLC5A3, TXK, CCR4, DUSP4, ZNF683, CD81, PRSS23, CRIM1, F2R, IFNGR1, TMEM238, TTC38, MYC, GPR183, PTMS, TAF10, KLF2, FGFBP2, TIMP1, NR4A2, PDCD1, CTLA4, CD4, OSBPL5, GNAI2, ZWINT, MZT2B, REG4, MAP2K2, HEBP2, CCL4, DKK3, TNFSF8, S1PR5, HLA-DRA, ABHD17A, STMN1, MCM7, GZMB

Column: JEM_20200921_TableS3.xlsx-Table_S2-Table_S3_Gene_marker_pairs_of_circulating_TILs_found_in_at_least_five_out_of_seven_patients
Caption: only genes found exclusively when T cells expand in the tumor (tumor-specific gene sets; **Table S3**)  lists gene marker pairs of circulating TILs found in at least five out of seven patients, with rank and q value for each patient  Click here for additional data file
Genes (7): LGALS1, CD99, CD8A, CD3G, CD2, CD74, HMGB1

Column: JEM_20200921_TableS3.xlsx-Table_S2-Unnamed_2
Genes (6): CD74, CD8A, LGALS1, CCL5, KLRD1, ITGB2
